Source: Rummagene, which extracts columns of genes from supplementary tables. Genes are given as human symbols even where the study used another organism, and not in the table's order.

Genes (287): CAPN2, ZFP36L2, UHRF1, AHI1, PLXND1, MZB1, ABTB2, SEL1L3, SOD1, FAM171A2, TYROBP, BACH1, NLRC4, SMIM5, CD2, ZAN, ERLIN1, PRKCA, ZAP70, FHL1, KCNK1, COL18A1, GABBR2, RRAS2, F2RL1, CGN, MNMIP1, UGT8, DERL3, CD4, MSH5, IL7R, CTSK, CCDC50, NRP2, CDCA7L, ABCC3, CAMK4, SEC61A1, PELI3, ACTN3, PDE4A, ATP6V0A1, CYB561A3, TAGAP, SLC38A5, HMCES, SLC2A8, SLC1A5, MKX, DNTT, ABCC12, CDIP1, QSOX1, PTPRS, ANXA1, SGCA, GARNL3, LAT, IPCEF1, TRAF4, CD9, MITF, GAB3, RRAGD, CPT1C, MTUS1, GLUL, SDC4, IGSF6, DHRS11, VOPP1, PLXDC2, CD8B, CLGN, CHPF, GJA1, MAP3K20, TMEM97, GAPT, FADS3, SELENON, PTPRF, CMBL, MISP, SLIT1, GPC1, BCL6, ITGB3, ACSL6, S100A4, CD27, CD164, DBNDD1, CCR7, TLR2, GADD45B, MOCOS, JAG2, GPRC5B, JCHAIN, TBXA2R, XRRA1, INF2, IGLL1, NAV1, LMAN1, SULF2, IKZF3, ELOVL4, PRNP, DUSP5, NRIP3, VSTM1, GET1, EPB41L1, NUAK2, SLC49A3, CERS4, C19orf38, TMIGD3, UNC5B, MCTP2, LGMN, PNP, DSCAML1, GFI1, TIMP1, HIP1, UCHL1, PNMA2, OSTN, FXYD7, GNA15, CHRNB1, SNX25, CD79B, GPR155, EBF1, GLT1D1, FGL2, IMPA2, TRERF1, IER5L, RALGPS2, NEK6, BEND5, S100A11, SRPK3, BAIAP2L1, FAM181B, AIF1, RASGRP4, NCAPH, LRP2BP, KIAA1549L, SPI1, C7, ITGA6, FRMD4B, SIT1, GPR35, FCRLA, TMEM158, BLNK, SYTL3, ADORA3, TXNDC5, TRIB3, ARHGAP24, TCF4, MYO1B, SAP30BP, SARAF, CD8A, ZNF385A, CD244, UBE2J1, LGALS9, LRP1, CCR9, ARHGEF4, EVI5, RUNX2, SARM1, HSPA4L, STAMBPL1, SLC15A4, CD5, DNAH11, LPCAT2, CREB3L2, FYB1, PAQR8, PTAFR, ADGRG5, WDFY3, CHID1, NLRP1, THBD, ACKR3, AK7, GRIK3, SYNDIG1L, SKAP1, ATP2C2, OSBP2, ANXA3, XDH, LY6D, PGM5, BLK, RGS1, SGK3, SIDT1, PACSIN1, TMEM8B, CDH2, FREM1, SIGLEC10, TLR8, MS4A1, PIM2, GRK3, GMPR, C1R, SLC12A4, AFF2, EPHA1, LTB, ETS1, ATG4D, FZD7, PTPRCAP, SPIB, PCED1B, SDS, ALOX5, TMCC2, LPL, CCDC102A, GLIPR2, HSPB2, ARHGAP31, GPR171, ASB2, PHGDH, RGS10, SCART1, CABLES1, MPZL1, ARHGEF3, JUP, FRMPD1, RECQL5, S100A10, PLEKHG3, CFP, PJA2, SLC12A7, NIBAN3, DCLK2, SEMA4B, PDGFRL, FEN1, EHD3, RNF144B, KLF4, RAB3C, ADAP2, PDGFA, SNX9, IZUMO4, MYOF, TLE2, PALD1, OLFML2B, CEMIP2, CBX4, TSPAN5, MEAK7, MOV10L1, PPP1R1B, PDGFD, MBOAT1, FBXO31, PLPP5
Column: Table_3.XLSX-pDC-Unnamed_1
Caption: all subsets were omitted. Complete lists of subset-specific genes are provided as Supplementary File **3**  Subset-specific genes  Click here for additional data file

Genes (61): CLEC9A, PC, PLPP1, RGS3, CSF1R, A2M, SELL, XCR1, PPM1J, ARHGEF10L, KANK1, ANPEP, CLNK, SLC4A10, DPP4, ZNF365, KCNT1, PLEKHN1, GALNT3, ABHD16B, RND1, F11R, MOV10, SNCA, ZNF423, ARPIN, GAPT, SACK1G, DNASE1L3, CCR1, APOD, PILRA, KCNK12, SNX22, CD200R1, CNRIP1, CXCR3, TLR4, TSPAN15, HVCN1, SIRPA, SLC27A3, LCP2, TOX, RAB30, ANGPT2, CD55, TLR7, GCSAM, PLAUR, EPB41L3, TBXAS1, ITGAE, TIFAB, ZEB2, CYBB, LGALS8, ATP6V0A2, GPR157, FCER2, CD84
Column: Table_3.XLSX-cDC1-Unnamed_1
Caption: all subsets were omitted. Complete lists of subset-specific genes are provided as Supplementary File **3**  Subset-specific genes  Click here for additional data file

Genes (6): FCER1A, MET, CES5A, AXL, CLEC10A, ECE1
Column: Table_3.XLSX-cDC2-Unnamed_1
Caption: all subsets were omitted. Complete lists of subset-specific genes are provided as Supplementary File **3**  Subset-specific genes  Click here for additional data file

Genes (47): RAB3D, CD163, LY75, DAB2, ADGRE3, TARM1, FSCN1, DPY19L3, CSF3R, CHI3L1, PIP5K1B, SERINC2, TGFBI, GGT5, CLEC4E, TBC1D2, MGAM, GUCY1B1, AGAP1, GPT2, CD19, DEFB4A, VCAN, DYSF, CDA, NRG1, CARD11, PLXNB2, FADS1, CLEC4D, DEFB113, F5, S100A12, EMB, HP, SLC40A1, MAPK13, LYPD3, DEFB1, S100A8, STAB1, LGR6, NLRP12, GJB2, TREM1, MYBPH, CD14
Column: Table_3.XLSX-cM-Unnamed_1
Caption: all subsets were omitted. Complete lists of subset-specific genes are provided as Supplementary File **3**  Subset-specific genes  Click here for additional data file

Genes (55): ADRB3, HEG1, GAS6, NOTCH3, ANKRD22, C5AR1, NR4A1, NUMBL, BCL2A1, CCL3, GRK5, CTTNBP2, ANTXR2, FCGR3A, MYB, TSPAN13, PRKCE, TRIM47, KCP, MS4A7, ADGRE1, C3AR1, CTNNAL1, NUPR1, AKR1C4, SEMA7A, HES1, SRL, NR1H3, TNFSF9, C1QA, TAL1, PTPRR, HSPG2, ACVRL1, PTPRB, MMP14, ULK2, ENO3, ITGA4, SORBS3, TNFRSF8, HIC1, CD68, FOXS1, ACE, C1QC, C1QB, GATA6, CD38, SEMA4A, HES4, FLT3, ACTN1, SLC4A4
Column: Table_3.XLSX-intM_ncM-Unnamed_1
Caption: all subsets were omitted. Complete lists of subset-specific genes are provided as Supplementary File **3**  Subset-specific genes  Click here for additional data file

Genes (83): KCNA3, PADI4, SOD2, TH, METTL1, VNN1, SLC45A4, TLR3, ZCCHC14, DPP4, P2RY10, CDH10, OSBP2, ARHGEF40, MAFB, TNFSF13, SPIRE2, SAMD9, NAIP, PKP2, TRPM6, SEPTIN5, VWA5A, CORO2A, BCL11A, PPP1R14A, SERPINI1, DNM1, PSTPIP2, GRK5, OLR1, HDAC9, LONRF3, ATXN1, DGAT2, NCALD, THBS1, CCDC9B, CCL16, SLC11A1, SBF2, FRY, TSPAN32, SNX24, CALD1, CTNNAL1, SLC46A2, ACOD1, MAML2, SLC2A1, HMOX1, AMPD3, C5AR2, ADGRE1, S100A12, ENPP2, TAL1, P2RY6, ZBTB32, SLC12A2, CPD, GOLM1, NUPR1, SORT1, P2RY13, MGST1, ELAPOR1, BRINP1, ZNF821, FLT3, DACT1, IFIT2, PXDC1, WLS, PCDHA13, ADCY9, SPINT2, TNS3, SRGN, PLD3, SLC41A2, RGS2, VSIG2
Column: Table_3.XLSX-all_DC-Unnamed_1; Table_3.XLSX-all_monocytes-Unnamed_1
Caption: all subsets were omitted. Complete lists of subset-specific genes are provided as Supplementary File **3**  Subset-specific genes  Click here for additional data file

Genes (55): CD40, CD80, RUNX2, MRC1, IFIH1, CLEC10A, IRF4, FCGR3A, NOD1, SELL, TLR9, CX3CR1, TCF4, BLNK, CLEC9A, TLR4, DPP4, ETV6, CD5, CCR5, CSF1R, CCR9, CCR2, ITGA4, NLRP3, LY75, ITGAL, TLR3, SPIB, SIRPA, TLR6, BATF3, CD86, CMKLR1, CD163, RIGI, ETS1, MERTK, TLR5, XCR1, CXCL8, IL1B, TLR2, CCR1, TLR7, CD2, FLT3, TAP1, TLR10, IRF8, FCER1A, ITGAM, CD14, DEFB1, PECAM1
Column: Table_1.xlsx-Sheet1-Unnamed_0
Caption: to confirm their identity by looking at subset-conserved gene transcription. For this purpose, Flt3+ CD4/CD**1**  P values for pairwise comparisons performed with DESeq2  Click here for additional data file

Genes (13): CADM1, ANPEP, CD4, CD14, CD40, CD80, CD86, TFRC, CD163, CD5, SELL, CD2, DPP4
Column: fimmu-09-02505.nxml--Antigen
Caption: phenotyping of DC subsets was performed in 96-well U-bottom microtiter plates with 2 × **1**  Antibodies and reagents used for flow cytometryCD4CD13CD172aFlt3CD1CD2CD5CD14CD26CD40CD62LCD80CD86CD205CD163BoLA-DRACD16CD11bCD11cCD71CADM1

Paper: PMC6218925
